Paper: PMC7168558
Gene lists read by software from the paper's tables and supplementary files (Rummagene). Names were converted to human gene symbols, whatever the organism studied; row order is not kept.

Column: TBED-66-225.nxml--Label
Genes (8): F10, ATP5PF, F9, F3, F5, F2, F8, F7
